Paper: PMC9910344
Gene lists read by software from the paper's tables and supplementary files (Rummagene). Names were converted to human gene symbols, whatever the organism studied; row order is not kept.

Column: ERR-0161-2022.nxml--Unnamed_1
Genes (7): STING1, GLA, COPA, SMPD1, NF1, GBA1, SLC7A7
